Gene lists read by software from the paper's tables and supplementary files (Rummagene). Names were converted to human gene symbols, whatever the organism studied; row order is not kept.

Genes (1100): ABCA1, ABCC4, ABCC6, ABCG1, ABHD17C, ABHD2, ABHD4, ABL1, ABTB2, ACADSB, ACER3, ACOT7, ACSL3, ACSS2, ACVR1, ADA, ADAM19, ADAMTS18, ADAMTS3, ADGRB2, ADIPOR2, AFF4, AGPAT4, AGPAT5, AHRR, AIF1L, AIFM1, AJAP1, AKAP12, AKAP13, AKR1B1, ALDH1A3, ALG9, AMD1, ANGPTL4, ANKH, ANKHD1, ANKRD13A, ANKRD54, ANKS1A, ANXA8L1, ANXA9, AP2B1, AP3M1, APBB1, APOL1, APOL3, APOL6, APPL2, ARFGEF3, ARHGAP11A, ARHGAP19, ARHGAP26, ARHGEF39, ARL6IP1, ARMC8, ARRDC2, ASCL2, ASF1B, ASIC1, ASRGL1, ATAD2, ATL3, ATP10D, ATP11A, ATP2B4, ATP8B1, ATP8B2, ATP9A, ATXN1, ATXN2, ATXN7L1, AUNIP, AURKA, AXIN2, B4GALT2, BAIAP2, BAIAP2L2, BAZ2B, BCL11B, BCL2, BCL3, BDKRB2, BHLHE41, BIRC5, BMF, BMP3, BORA, BPNT2, BPTF, BRCA1, BRIP1, BRWD3, BTBD9, BTG2, BTG3, BTN3A1, BUB1B, C11orf86, C12orf75, C18orf54, C1RL, C1orf21, C1orf226, C3orf18, C9orf40, C9orf72, CA12, CABYR, CACUL1, CACYBP, CADM1, CALB1, CALM1, CALML4, CAMK2D, CAMK2G, CAMKK1, CAPN15, CAPNS2, CAPRIN2, CAST, CAV1, CAV2, CAVIN1, CBX1, CBX5, CCDC28A, CCDC28B, CCDC34, CCDC80, CCDC86, CCDC9B, CCNE1, CCNE2, CCNF, CCNG1, CCNL2, CCNYL1, CCR1, CCR7, CCSAP, CD302, CD320, CD44, CD96, CDADC1, CDC25A, CDC25B, CDC27, CDC42, CDC42EP4, CDC50A, CDC6, CDC7, CDCA4, CDCA5, CDCA8, CDH5, CDIN1, CDK2, CDK6, CDKN2A, CDKN2B, CDKN2D, CDRT4, CDT1, CEBPG, CENPE, CENPH, CENPM, CENPN, CENPO, CENPP, CENPQ, CENPV, CEP128, CEP20, CEP55, CEP68, CES3, CGN, CHEK1, CHRNA5, CHST15, CHST3, CIMAP3, CINP, CIT, CKAP2, CKAP5, CKB, CLCN3, CLGN, CLINT1, CLMN, CLN3, CLSPN, CLYBL, CMBL, CMC2, CNDP2, CNIH3, CNOT1, CNOT6, CNP, CNTN3, COBLL1, COL13A1, COL17A1, COL5A2, COPS2, COQ7, CORO1A, CORO1C, CPA4, CPS1, CRACD, CRACDL, CRAMP1, CRIM1, CRISPLD2, CRY2, CRYBG2, CS, CSNK2A1, CSRNP2, CTPS2, CTSB, CTSO, CUL1, CYB5B, CYCS, CYP24A1, CYP26B1, CYP2B6, CYP4X1, CYTH1, DAB2, DBF4, DCAF12, DCK, DCLK2, DCLRE1B, DCUN1D5, DDIAS, DEF8, DENND11, DENND4C, DEPDC1, DEPDC1B, DGAT2, DHFR, DHFR2, DHRS12, DHRS3, DHTKD1, DIAPH2, DIAPH3, DIDO1, DIO2, DIP2A, DLAT, DLG3, DMD, DNA2, DNAJB2, DNAJB9, DNAJC1, DNAJC16, DNAJC22, DNAJC9, DNASE1L1, DNMT3B, DOCK1, DOCK7, DOK1, DOK4, DOK7, DPP9, DPYSL2, DR1, DTL, DTX3L, DTX4, DTYMK, DUSP16, DUSP22, DYNLT1, E2F1, E2F2, E2F7, E2F8, ECE1, EDEM1, EEF2K, EEIG1, EFHD1, EFNB2, EGLN2, EGLN3, EHF, EIF1AX, EIF2S1, EIF5A2, ELAPOR1, ELAPOR2, ELF3, ELF4, ELL2, ELOB, EMC7, EML1, EMP1, ENTPD1, EPAS1, EPB41L1, EPB41L5, EPG5, ERCC6L, ERLIN1, ERO1A, ERP27, ESCO2, ESR1, ESRRG, ETV1, ETV4, EXOC7, EXOSC3, EZH2, EZR, FADD, FAM111A, FAM131A, FAM133A, FAM13A, FAM161A, FAM162A, FAM174B, FAM76A, FANCD2, FANCI, FBXO36, FBXW8, FDXACB1, FEZ2, FGFR3, FGFR4, FKBP3, FKBP5, FLVCR1, FLVCR2, FMO5, FNBP1, FOXD2, FOXM1, FOXN3, FRAS1, FRK, FSTL1, FYCO1, FZD4, FZD5, GAA, GAB2, GABARAPL1, GABBR2, GABPB1, GABRE, GALNT10, GARRE1, GAS2L1, GATA2, GATAD1, GBP3, GDAP2, GDE1, GDPD1, GDPD5, GET4, GFOD1, GINS1, GINS3, GK, GLDC, GLO1, GMFB, GNAZ, GNB4, GNMT, GOLGA1, GOLT1B, GOT2, GPAM, GPC2, GPCPD1, GPD1L, GPR107, GPRC5A, GPRC5B, GPSM1, GPT2, GPX3, GPX8, GRAMD2A, GRB10, GSE1, GSPT1, GTF3C2, GTSE1, GTSF1, GYG2, H1-10, H2AX, H6PD, HAS3, HAUS5, HAUS6, HAUS8, HECTD2, HEG1, HEMK1, HES2, HGSNAT, HIP1, HIPK2, HIVEP1, HJURP, HMCES, HMGB3, HMGN2, HMMR, HNRNPC, HOMER2, HOXC13, HPRT1, HS3ST1, HSD17B11, HSPA4L, HSPA5, IDH3A, IDS, IFFO2, IGFBP3, IGFBP5, IGSF3, IL1RAP, INAVA, INCENP, ING2, INHBB, INPP5B, INPPL1, INSR, IP6K3, IPO5, IPO8, IPPK, IRF1, IRS1, ITGB1, ITGB3BP, ITGB8, ITPKA, ITPKC, ITPRIPL2, JADE1, JMJD6, JPH2, JRK, KANSL3, KATNAL1, KCNH2, KCNJ12, KCNK5, KCNMA1, KCNS3, KCTD12, KDELR3, KHNYN, KIAA0040, KIAA0513, KIAA1210, KIF11, KIF13B, KIF14, KIF1B, KIF23, KIF26A, KIF2C, KIF4A, KLF3, KLF8, KLHL29, KMT5B, KPNA2, KPNA4, KPNB1, KREMEN2, KRT32, KRT83, LAD1, LANCL1, LARP1B, LASP1, LBH, LBR, LDLR, LDLRAD3, LDLRAD4, LHFPL2, LIFR, LIN7B, LIPA, LIPG, LMBR1L, LMNB2, LMO1, LOXL3, LPCAT1, LPIN2, LPP, LRIG1, LRP11, LRRC59, LRRC75A, LRRK1, LSS, LY75, LYAR, LYPD1, LYRM7, MAGOHB, MAL, MANEAL, MAP1LC3B, MAP3K14, MAP3K20, MAP6D1, MAPDA, MAPK11, MAPK14, MARCHF3, MARCHF4, MARCHF5, MARCHF6, MARCHF7, MARCHF8, MASTL, MAU2, MAX, MBNL2, MBOAT1, MCF2L, MCM10, MDM2, MDM4, MEAK7, MEGF6, MELK, MET, METAP1, MEX3A, MFAP3, MFN2, MFSD11, MGAT4A, MINDY4, MITF, MMAB, MNX1, MOSPD1, MPP1, MPZL1, MROH6, MRPL30, MRPS25, MRTFA, MSI2, MST1R, MTHFR, MTMR3, MTSS1, MTUS1, MVB12B, MXD4, MYADM, MYB, MYBL1, MYBL2, MYO1B, MYRFL, MZT1, N4BP2L2, NAA15, NAA20, NASP, NAV1, NCAPD2, NCAPD3, NCAPG, NCAPH2, NCS1, NDE1, NDST1, NEBL, NEDD4L, NEDD9, NEMP1, NEURL1B, NFATC1, NFE2L1, NIBAN1, NINL, NIPA1, NMNAT1, NMT1, NOD2, NOTCH1, NPNT, NPR3, NR2C2AP, NR3C1, NRAS, NRBP2, NRIP3, NRM, NRXN3, NSD2, NSMCE4A, NT5E, NTN4, NUDT15, NUF2, NUP35, NUP62CL, NUSAP1, NXPE3, OAS3, ODF2, ORAI2, ORC1, OSCAR, OSR2, OSTF1, OVOL1, OXCT1, OXGR1, P4HA1, PABIR2, PACS2, PACSIN1, PAG1, PAK1, PALM2AKAP2, PANK4, PAQR4, PAQR5, PARD6B, PARD6G, PBLD, PBX1, PCDH20, PCDH7, PCDHA11, PCDHGB2, PCDHGB4, PCMTD1, PDE4D, PDGFD, PDK1, PDK3, PDK4, PDZK1IP1, PEX10, PFKFB3, PGAM5, PGCKA1, PGK1, PGM2L1, PGM5, PGPEP1, PGRMC1, PHC1, PHC2, PHF19, PHF20L1, PHLDA1, PHLDA2, PHLDB1, PHTF2, PID1, PIF1, PIGH, PIGR, PIK3R1, PIMREG, PLA2G1B, PLCL2, PLCXD1, PLEKHB2, PLEKHG4B, PLEKHM3, PLK1, PLP2, PLPP3, PLXND1, PMAIP1, PMEPA1, PML, PNKD, POC1A, POGLUT3, POLA1, POLD3, POLQ, POLR2D, PPARA, PPCDC, PPFIA3, PPIF, PPM1G, PPM1K, PPP1R1B, PPP2R1B, PRC1, PRICKLE4, PRIM2, PRKAB1, PRKAG2, PRKCA, PRKD3, PRMT2, PRODH, PRORP, PRPS2, PRRG1, PRSS23, PRUNE2, PSD3, PSEN1, PSG8, PSMA2, PSMB8, PSRC1, PTEN, PTK7, PTPN3, PTPN9, PTPRJ, PTPRM, PXMP4, PXN, R3HDM1, RAB11FIP1, RAB3D, RAB43, RAB6B, RABL3, RACGAP1, RAD51, RAD51AP1, RANBP1, RANGRF, RAP1GDS1, RAPGEF2, RAPGEF3, RAPH1, RARB, RASA3, RASA4, RASSF2, RASSF8, RBBP7, RBBP8, RBL1, RBM47, RBMX, RBP1, RDM1, REEP1, RERG, RFC3, RFX2, RFX5, RGL1, RHOU, RIC1, RIMS3, RIOK3, RIPK4, RLIG1, RMI1, RNASE1, RNASEH2A, RNF213, RNF217, RNF41, RNF43, RNF44, RORC, RPP30, RPS6KA2, RRM2, RTKN2, RTL6, RUNX1, RUNX3, SAMD12, SAMD9, SAMHD1, SAPCD2, SC5D, SCARB1, SCD, SCGB2A1, SCHIP1, SCML2, SCN4B, SCN8A, SCNN1G, SDR16C5, SEC24A, SEC61A2, SEH1L, SELENBP1, SEPTIN10, SERBP1, SETD5, SFN, SGCB, SGO1, SGO2, SGPL1, SH2B3, SH3BGRL, SH3BP5, SH3TC2, SHANK2, SHB, SHCBP1, SHROOM3, SIAH1, SIPA1L3, SIRAL1, SIRAL2, SKA1, SKA3, SKIC8, SLC16A2, SLC1A2, SLC22A23, SLC24A3, SLC25A19, SLC25A27, SLC25A30, SLC2A1, SLC2A10, SLC2A3, SLC35B4, SLC35C1, SLC36A4, SLC38A2, SLC39A8, SLC40A1, SLC46A3, SLC4A8, SLC52A3, SLC6A14, SLC6A15, SLC6A6, SLC7A11, SLC9A6, SLCO4A1, SLX4, SMAD3, SMC1A, SMC2, SMC4, SMTN, SNAI1, SNX21, SNX29, SNX5, SON, SOWAHD, SOX4, SOX9, SPATS2L, SPCS3, SPDEF, SPEG, SPRY1, SPRY2, SPRY4, SPRYD7, SRCIN1, SRGN, SRSF3, SSR3, SSTR1, ST3GAL1, ST3GAL4, ST6GALNAC2, STAC, STAM, STARD13, STARD4, STAT2, STAT3, STAT5A, STAU2, STEAP3, STIL, STK17B, STK38, STK40, STMN1, STOM, STON1, STRA6, STRADB, STX2, STYX, SUCLA2, SUPT16H, SUSD3, SUSD6, SUV39H2, SVEP1, SVIL, SYNM, SYNPO, SYTL2, SYTL5, SZT2, TACC3, TANC2, TAPBP, TCF19, TCF7, TCIM, TECPR2, TENT5C, TES, TFAP2B, TGFB3, TGIF2, THRA, TICRR, TIMELESS, TIPE1, TIPRL, TJAP1, TMED7, TMEFF1, TMEM106A, TMEM107, TMEM14A, TMEM231, TMEM237, TMEM25, TMEM250, TMEM254, TMEM43, TMEM45B, TMEM65, TMEM70, TMEM8B, TMPO, TMPRSS2, TMSB4X, TMT1A, TMTC3, TNFAIP8, TNFRSF21, TNFSF15, TNKS, TNRC6C, TNS3, TNS4, TOB1, TP53, TP53INP1, TPCN1, TPM3, TPRG1L, TPX2, TRA2B, TRAIP, TRAM2, TRIB2, TRIM31, TRIM37, TRIM44, TRIM5, TRIM59, TRIP13, TRMT5, TROAP, TSPAN14, TSPAN2, TSTD2, TTPAL, TTYH3, TUBB, TUBB3, TUBB6, TUBGCP3, TVP23B, TXNRD1, UBA2, UBASH3B, UBE2C, UBE2D1, UBE2E2, UBE2J1, UBE2K, UBE2S, UBR1, UBR7, UCK2, UGT1A8, UHRF1, ULBP2, ULK1, ULK4, UMODL1, UMPS, UQCC6, USP31, USP46, UST, UTP11, VAMP1, VANGL1, VASH2, VAT1L, VAV3, VCPIP1, VDAC3, VDR, VIPR1, VLDLR, VPS39, VSIG10L, VSIR, VWA8, WDFY2, WDR4, WDR41, WDR5, WDR76, WDR89, WIPI2, WNT4, WNT6, XPO1, XPR1, XYLT1, YAF2, YEATS2, YEATS4, YPEL1, YTHDF3, YY1, ZBED1, ZBTB34, ZBTB39, ZBTB40, ZBTB46, ZCCHC10, ZCCHC24, ZDHHC7, ZFAND3, ZFP36L1, ZFTA, ZMIZ2, ZNF185, ZNF217, ZNF273, ZNF276, ZNF286A, ZNF362, ZNF490, ZNF511, ZNF554, ZNF587, ZNF618, ZNF626, ZNF664, ZNF688, ZNF710, ZNF747, ZNF862, ZNFX1, ZNRF1, ZSWIM5, ZWINT
Column: oncotarget-06-13176-s003.xls-miR-mRNA_interactions-mRNA
Caption: in 2, 829 possible miR/target-mRNA interactions involving 89 distinct miRs and 1, 116 mRNAs (**Suppl. Table S2**)

Genes (20): BCL2, BCL2L11, BSG, CDK6, ERBB2, EZH2, EZR, FGF9, FOXO1, FOXO3, GIT1, HMGA1, MMP2, MTDH, MUC1, P2RX7, PTEN, RB1, SMAD7, SUZ12
Column: oncotarget-06-13176-s005.xlsx-miR_literature-Unnamed_2
Caption: the generally accepted anti-oncogenic action of these miRs in breast cancer or other tumors (**Suppl. Table S5**)

Genes (867): ABCA1, ABCG1, ABHD17C, ABHD4, ABL1, ABTB2, ACADSB, ACER3, ACOT7, ACSL3, ACSS2, ACVR1, ADA, ADAM19, ADAMTS18, ADAMTS3, ADGRB2, AFF4, AGPAT4, AGPAT5, AIFM1, AJAP1, AKAP12, AKR1B1, ALDH1A3, ALG9, AMD1, ANGPTL4, ANKRD13A, ANKRD54, ANKS1A, ANXA8L1, ANXA9, AP2B1, AP3M1, APBB1, APOL1, APOL3, APOL6, APPL2, ARHGAP11A, ARHGAP19, ARHGAP26, ARHGEF39, ARL6IP1, ARRDC2, ASF1B, ASIC1, ASRGL1, ATAD2, ATL3, ATP10D, ATP11A, ATP2B4, ATP8B1, ATP8B2, ATP9A, ATXN2, ATXN7L1, AUNIP, AURKA, AXIN2, B4GALT2, BAIAP2, BAIAP2L2, BAZ2B, BCL11B, BCL2, BDKRB2, BHLHE41, BIRC5, BMF, BMP3, BORA, BPTF, BRCA1, BRIP1, BRWD3, BTG2, BTG3, BTN3A1, BUB1B, C11orf86, C12orf75, C18orf54, C1RL, C1orf226, C9orf40, C9orf72, CABYR, CACUL1, CACYBP, CADM1, CALB1, CALM1, CALML4, CAMK2D, CAMK2G, CAPN15, CAPNS2, CAPRIN2, CAST, CAV1, CAV2, CAVIN1, CBX5, CCDC28A, CCDC28B, CCDC34, CCDC80, CCDC86, CCNE1, CCNE2, CCNF, CCR1, CCR7, CCSAP, CD302, CD320, CDADC1, CDC25A, CDC25B, CDC27, CDC42EP4, CDC50A, CDC6, CDC7, CDCA4, CDCA5, CDCA8, CDH5, CDIN1, CDK2, CDK6, CDKN2A, CDKN2B, CDKN2D, CDRT4, CDT1, CEBPG, CENPE, CENPH, CENPM, CENPN, CENPO, CENPP, CENPQ, CENPV, CEP128, CEP20, CEP55, CEP68, CGN, CHEK1, CHRNA5, CHST15, CHST3, CIMAP3, CINP, CIT, CKAP2, CKAP5, CKB, CLCN3, CLINT1, CLMN, CLN3, CLSPN, CMBL, CMC2, CNDP2, CNIH3, CNP, CNTN3, COBLL1, COL13A1, COL17A1, COQ7, CORO1A, CPA4, CPS1, CRISPLD2, CRYBG2, CS, CSNK2A1, CSRNP2, CTPS2, CTSB, CTSO, CUL1, CYB5B, CYCS, CYP26B1, CYP2B6, CYP4X1, CYTH1, DAB2, DBF4, DCAF12, DCK, DCLK2, DCLRE1B, DCUN1D5, DDIAS, DEF8, DENND11, DENND4C, DEPDC1, DEPDC1B, DGAT2, DHFR, DHFR2, DHRS3, DHTKD1, DIAPH2, DIAPH3, DIO2, DIP2A, DLAT, DLG3, DMD, DNA2, DNAJB9, DNAJC1, DNAJC16, DNAJC22, DNAJC9, DNMT3B, DOCK1, DOK1, DPP9, DPYSL2, DR1, DTL, DTX3L, DTYMK, DUSP16, DUSP22, DYNLT1, E2F1, E2F2, E2F7, E2F8, ECE1, EEIG1, EFHD1, EFNB2, EGLN2, EGLN3, EHF, EIF1AX, EIF2S1, EIF5A2, ELAPOR2, ELF3, ELF4, ELOB, EMC7, EML1, EMP1, EPAS1, EPB41L1, EPB41L5, EPG5, ERCC6L, ERLIN1, ERP27, ESCO2, ESR1, ESRRG, ETV1, EXOSC3, EZH2, EZR, FADD, FAM111A, FAM131A, FAM133A, FAM13A, FAM161A, FAM162A, FAM174B, FAM76A, FANCD2, FANCI, FBXO36, FDXACB1, FEZ2, FGFR3, FGFR4, FKBP3, FKBP5, FLVCR1, FLVCR2, FNBP1, FOXD2, FOXM1, FOXN3, FRAS1, FRK, FSTL1, FZD4, FZD5, GABARAPL1, GABBR2, GABPB1, GAS2L1, GATA2, GBP3, GDE1, GDPD5, GINS1, GINS3, GK, GLDC, GLO1, GMFB, GNAZ, GNB4, GNMT, GOLT1B, GOT2, GPAM, GPC2, GPCPD1, GPD1L, GPR107, GPRC5A, GPRC5B, GPSM1, GPT2, GPX3, GPX8, GRB10, GSE1, GTF3C2, GTSE1, GTSF1, GYG2, H1-10, H2AX, H6PD, HAS3, HAUS5, HAUS6, HAUS8, HECTD2, HEG1, HES2, HIP1, HIPK2, HIVEP1, HJURP, HMCES, HMGB3, HMGN2, HMMR, HNRNPC, HOMER2, HOXC13, HPRT1, HS3ST1, HSD17B11, HSPA4L, IDH3A, IDS, IFFO2, IGFBP3, IGSF3, INAVA, INCENP, ING2, INPPL1, INSR, IP6K3, IPO5, IPPK, IRF1, IRS1, ITGB1, ITGB3BP, ITGB8, ITPKA, ITPKC, ITPRIPL2, JADE1, JMJD6, JPH2, KANSL3, KATNAL1, KCNH2, KCNK5, KCNMA1, KCNS3, KCTD12, KDELR3, KHNYN, KIAA0040, KIAA0513, KIF11, KIF13B, KIF14, KIF1B, KIF23, KIF26A, KIF2C, KIF4A, KLF3, KLHL29, KPNA2, KPNB1, KREMEN2, KRT32, LAD1, LANCL1, LARP1B, LASP1, LBH, LBR, LDLR, LHFPL2, LIN7B, LIPG, LMBR1L, LMNB2, LMO1, LOXL3, LPCAT1, LPIN2, LPP, LRRC59, LRRC75A, LYAR, LYPD1, MAGOHB, MAP1LC3B, MAP3K14, MAP3K20, MAP6D1, MARCHF3, MARCHF4, MARCHF5, MARCHF6, MARCHF7, MARCHF8, MASTL, MBNL2, MBOAT1, MCF2L, MCM10, MDM4, MEAK7, MEGF6, MELK, MEX3A, MFN2, MFSD11, MINDY4, MITF, MNX1, MOSPD1, MRPL30, MRTFA, MSI2, MST1R, MTHFR, MTMR3, MTSS1, MTUS1, MVB12B, MYADM, MYB, MYBL1, MYBL2, MYO1B, MZT1, NAA15, NAA20, NASP, NCAPD2, NCAPD3, NCAPG, NCAPH2, NCS1, NDE1, NDST1, NEBL, NEDD4L, NEDD9, NEMP1, NEURL1B, NFATC1, NFE2L1, NIBAN1, NINL, NMT1, NOD2, NOTCH1, NPNT, NPR3, NR2C2AP, NR3C1, NRIP3, NRM, NRXN3, NSD2, NT5E, NTN4, NUDT15, NUF2, NUP35, NUP62CL, NUSAP1, ODF2, ORC1, OSCAR, OSTF1, OVOL1, OXCT1, OXGR1, PABIR2, PACSIN1, PAG1, PAK1, PALM2AKAP2, PANK4, PAQR4, PAQR5, PARD6B, PARD6G, PBLD, PBX1, PCDH7, PCDHGB2, PCDHGB4, PCMTD1, PDE4D, PDGFD, PDK1, PDK3, PDK4, PFKFB3, PGAM5, PGCKA1, PGK1, PGM2L1, PGPEP1, PGRMC1, PHC1, PHC2, PHF19, PHLDA2, PHLDB1, PHTF2, PIF1, PIGH, PIGR, PIMREG, PLA2G1B, PLCXD1, PLEKHB2, PLEKHM3, PLK1, PLP2, PLPP3, PLXND1, PMAIP1, PML, PNKD, POC1A, POGLUT3, POLA1, POLD3, POLQ, POLR2D, PPARA, PPCDC, PPFIA3, PPIF, PPM1G, PPP1R1B, PPP2R1B, PRC1, PRICKLE4, PRIM2, PRKAB1, PRKAG2, PRKCA, PRORP, PRPS2, PRRG1, PRSS23, PSEN1, PSG8, PSMA2, PSMB8, PSRC1, PTK7, PTPN9, PTPRM, R3HDM1, RAB11FIP1, RAB3D, RAB43, RABL3, RACGAP1, RAD51, RAD51AP1, RANBP1, RANGRF, RAPGEF2, RAPH1, RARB, RASA3, RASA4, RASSF2, RASSF8, RBBP7, RBBP8, RBL1, RBM47, RBMX, RBP1, RDM1, REEP1, RERG, RFC3, RFX2, RFX5, RGL1, RHOU, RIC1, RIMS3, RIOK3, RIPK4, RLIG1, RMI1, RNASE1, RNASEH2A, RNF213, RNF41, RNF43, RNF44, RORC, RPP30, RPS6KA2, RRM2, RTKN2, RTL6, RUNX1, RUNX3, SAMD12, SAMD9, SAMHD1, SAPCD2, SC5D, SCARB1, SCD, SCHIP1, SCML2, SCN4B, SCN8A, SCNN1G, SEH1L, SEPTIN10, SERBP1, SETD5, SFN, SGCB, SGO1, SGO2, SGPL1, SH3BP5, SHB, SHCBP1, SHROOM3, SIAH1, SIPA1L3, SIRAL1, SIRAL2, SKA1, SKA3, SKIC8, SLC25A19, SLC2A10, SLC2A3, SLC35B4, SLC35C1, SLC36A4, SLC39A8, SLC46A3, SLC52A3, SLC6A15, SLC7A11, SLC9A6, SLCO4A1, SMAD3, SMC1A, SMC2, SMC4, SMTN, SNAI1, SNX21, SNX29, SNX5, SON, SOWAHD, SOX4, SOX9, SPATS2L, SPDEF, SPEG, SPRY1, SPRYD7, SRCIN1, SRSF3, SSTR1, ST3GAL1, ST3GAL4, STAC, STAM, STARD4, STAT2, STAT3, STAT5A, STAU2, STIL, STK17B, STK40, STMN1, STON1, STRA6, STRADB, STX2, STYX, SUCLA2, SUPT16H, SUSD3, SUV39H2, SVIL, SYNM, SYTL2, SYTL5, TACC3, TANC2, TAPBP, TCF19, TCF7, TCIM, TENT5C, TES, TFAP2B, TGFB3, TGIF2, TICRR, TIMELESS, TIPE1, TJAP1, TMED7, TMEM107, TMEM14A, TMEM237, TMEM43, TMEM45B, TMEM70, TMPO, TMPRSS2, TMSB4X, TMT1A, TMTC3, TNFAIP8, TNFRSF21, TNFSF15, TNKS, TNRC6C, TNS3, TNS4, TP53, TP53INP1, TPCN1, TPM3, TPX2, TRA2B, TRAIP, TRIM31, TRIM37, TRIM44, TRIM5, TRIM59, TRIP13, TRMT5, TROAP, TSPAN14, TSPAN2, TSTD2, TTYH3, TUBB, TUBB3, TUBB6, TUBGCP3, TXNRD1, UBA2, UBE2C, UBE2D1, UBE2E2, UBE2J1, UBE2K, UBE2S, UBR7, UCK2, UGT1A8, UHRF1, ULK1, ULK4, UMPS, UQCC6, USP31, UST, UTP11, VANGL1, VAT1L, VCPIP1, VDAC3, VDR, VLDLR, VPS39, VSIG10L, VSIR, VWA8, WDFY2, WDR4, WDR41, WDR5, WDR76, WDR89, WNT6, XPO1, XPR1, XYLT1, YEATS2, YEATS4, YPEL1, YTHDF3, YY1, ZBED1, ZBTB34, ZBTB39, ZBTB40, ZBTB46, ZCCHC24, ZDHHC7, ZFAND3, ZFP36L1, ZFTA, ZNF217, ZNF273, ZNF362, ZNF490, ZNF511, ZNF587, ZNF618, ZNF664, ZNF710, ZNFX1, ZNRF1, ZSWIM5, ZWINT
Column: oncotarget-06-13176-s004.xls-Nodes_in_Modules_1-4-Node
Caption: miR and target-mRNA sub-networks, which we define as Module-1 to Module-4 (Fig. 2C and **Suppl. Table S3**)

Paper: PMC4537007
